Paper: PMC8244488
Gene lists read by software from the paper's tables and supplementary files (Rummagene). Names were converted to human gene symbols, whatever the organism studied; row order is not kept.

Column: main.nxml--Protein
Genes (15): ANKS1B, ARAP3, ARHGEF7, ATG13, DEPTOR, DHRS2, ELFN1, EXOC3, KCNMA1, MTOR, NRG1, RICTOR, RIMS1, SLC30A10, TBC1D10C

Column: mmc2.xlsx-S2A_Selection_results-Unnamed_1
Caption: Multimedia component 2
Genes (136): ACE2, ALKBH8, AMOTL1, ANKRD12, ANKRD36C, ANPEP, AP4E1, ARAP3, ARHGEF28, ARHGEF33, ATG13, AUTS2, BHLHE40, BICRAL, BOD1L1, BTBD17, C1S, CDC42BPA, CDSN, CELF6, CEP97, CHSY3, CNOT6, COL6A5, COL6A6, CRYBG1, CSH1, CSHL1, CSTB, CXCR4, DEFB125, DEPTOR, DICER1, DNAJB6, DNTTIP1, DSP, ELFN1, ENTHD1, EPAS1, EVPL, EYS, FAM131B, FAM161A, FAM163B, FGD5, FLG2, FLI1, FMN2, FMR1, FN1, FOXO3, FSCB, GBP5, GEN1, GLI3, GNB4, GPR179, GUCY2C, HAUS8, HERC1, HFM1, HTR5A, ICA1L, IRAG2, IRX5, IWS1, JADE3, KASH5, KCNMA1, KDM5B, KIAA0232, KIAA0930, KIAA1549, KIDINS220, KLF1, KRT5, LRRCC1, MDM4, MFSD6, MTCL1, MUC19, MUC3A, MUC4, MUC5AC, MUC6, NBEAL1, NDC1, NPAP1, NRAP, NRG1, NYNRIN, PCLO, PCNT, PIEZO2, PLEKHA7, PMS1, POLH, PROX1, PRR14, RAD23A, RBM23, RBM44, REDIC1, RESF1, RICTOR, RIMS1, RLF, RTN3, SACK1C, SALL4, SAMD4A, SECISBP2L, SETD5, SLC60A2, SLITRK6, SPON1, STOX2, SWT1, SYNE2, TBC1D1, TBC1D4, TBC1D8, TCF12, TCP11L2, TET1, THSD1, TMEM74B, TPP1, UPF1, USH2A, ZBTB16, ZBTB22, ZDBF2, ZNF236, ZNF263, ZNF318

Column: mmc2.xlsx-S2B_Annotated_ligands-Unnamed_2
Caption: Multimedia component 2
Genes (137): ACE2, ALKBH8, AMOTL1, ANKRD12, ANKRD36C, ANPEP, AP4E1, ARAP3, ARHGEF28, ARHGEF33, ATG13, AUTS2, BHLHE40, BICRAL, BOD1L1, BTBD17, C1S, CDC42BPA, CDSN, CELF6, CEP97, CHSY3, CNOT6, COL6A5, COL6A6, CRYBG1, CSH1, CSH2, CSHL1, CSTB, CXCR4, DEFB125, DEPTOR, DICER1, DNAJB6, DNTTIP1, DSP, ELFN1, ENTHD1, EPAS1, EVPL, EYS, FAM131B, FAM161A, FAM163B, FGD5, FLG2, FLI1, FMN2, FMR1, FN1, FOXO3, FSCB, GBP5, GEN1, GLI3, GNB4, GPR179, GUCY2C, HAUS8, HERC1, HFM1, HTR5A, ICA1L, IRAG2, IRX5, IWS1, JADE3, KASH5, KCNMA1, KDM5B, KIAA0232, KIAA0930, KIAA1549, KIDINS220, KLF1, KRT5, LRRCC1, MDM4, MFSD6, MTCL1, MUC19, MUC3A, MUC4, MUC5AC, MUC6, NBEAL1, NDC1, NPAP1, NRAP, NRG1, NYNRIN, PCLO, PCNT, PIEZO2, PLEKHA7, PMS1, POLH, PROX1, PRR14, RAD23A, RBM23, RBM44, REDIC1, RESF1, RICTOR, RIMS1, RLF, RTN3, SACK1C, SALL4, SAMD4A, SECISBP2L, SETD5, SLC60A2, SLITRK6, SPON1, STOX2, SWT1, SYNE2, TBC1D1, TBC1D4, TBC1D8, TCF12, TCP11L2, TET1, THSD1, TMEM74B, TPP1, UPF1, USH2A, ZBTB16, ZBTB22, ZDBF2, ZNF236, ZNF263, ZNF318

Column: mmc2.xlsx-S2C_Shared_GO_terms_with_bait-Unnamed_2
Caption: Multimedia component 2
Genes (72): ACE2, AMOTL1, AP4E1, ARAP3, ATG13, AUTS2, BHLHE40, CDC42BPA, CDSN, CEP97, CNOT6, CXCR4, DEPTOR, DICER1, DNAJB6, DNTTIP1, DSP, ELFN1, EPAS1, EVPL, EYS, FAM161A, FGD5, FLI1, FMN2, FMR1, FOXO3, FSCB, GBP5, GEN1, GLI3, GPR179, HAUS8, HERC1, ICA1L, IRX5, IWS1, KASH5, KCNMA1, KDM5B, KIDINS220, KRT5, NDC1, NPAP1, NRAP, NRG1, PCLO, PCNT, PIEZO2, PLEKHA7, PROX1, RAD23A, RBM44, RICTOR, RIMS1, RTN3, SALL4, SAMD4A, SETD5, SLC60A2, SLITRK6, SYNE2, TBC1D1, TBC1D4, TBC1D8, TCF12, TET1, TPP1, UPF1, USH2A, ZBTB16, ZNF318

Column: mmc1.xlsx-S1A_Selection_results-Unnamed_1
Caption: Multimedia component 1
Genes (52): ABCC2, ADGRG6, AKAP10, ANKS1B, ARHGAP17, ARHGAP44, ARHGEF7, BTG4, CCDC54, CFTR, CROT, CSTB, CXCR2, DHRS2, GUCY2C, HOXC4, INTS7, KEL, KHDC3L, KIAA0232, KIF16B, LURAP1, MAPKAPK2, MRPL43, NXPE2, OR52E2, PAG1, PCDH15, RET, RPS6KA2, RPS6KA3, SLC17A1, SLC19A3, SLC26A6, SLC2A11, SLC30A10, SLC34A1, SLC5A12, SLC5A8, SLC9D1, SLCO1A2, SPATA12, SRY, TBC1D10C, TMEM116, TMEM200A, TMEM219, TRPC4, TRPC5, VEPH1, WASHC5, YAP1

Column: mmc1.xlsx-S1B_Annotated_ligands-Unnamed_2
Caption: Multimedia component 1
Genes (65): ABCC2, ADGRG6, AKAP10, ANKS1B, ARHGAP17, ARHGAP44, ARHGEF7, BTG4, CCDC54, CFTR, CROT, CSTB, CXCR2, DHRS2, DLGAP1, DLGAP2, DLGAP3, DLGAP4, GUCY2C, HOXC4, INTS7, KEL, KHDC3L, KIAA0232, KIF16B, KIF1B, KLHL17, LURAP1, MAFK, MAPKAPK2, MRPL43, NCKIPSD, NOSTRIN, NXPE2, OR52E2, PAG1, PCDH15, RET, RPS6KA2, RPS6KA3, SLC17A1, SLC19A3, SLC22A13, SLC22A9, SLC26A6, SLC2A11, SLC30A10, SLC34A1, SLC5A12, SLC5A8, SLC9D1, SLCO1A2, SPATA12, SRY, TBC1D10A, TBC1D10C, TMEM116, TMEM200A, TMEM219, TRPC4, TRPC5, VEPH1, WASHC5, WWTR1, YAP1

Column: mmc1.xlsx-S1C_Shared_GO_terms_with_bait-Unnamed_2
Caption: Multimedia component 1
Genes (39): ABCC2, ADGRG6, AKAP10, ANKS1B, ARHGAP17, ARHGAP44, ARHGEF7, CFTR, CROT, CXCR2, DLGAP1, DLGAP2, DLGAP3, DLGAP4, HOXC4, KIF1B, KLHL17, LURAP1, MAFK, MAPKAPK2, NCKIPSD, PAG1, PCDH15, RET, RPS6KA3, SLC17A1, SLC22A13, SLC26A6, SLC2A11, SLC30A10, SLC34A1, SLC5A12, SLC5A8, SRY, TBC1D10C, TRPC4, TRPC5, WASHC5, YAP1
